Paper: PMC10606094
Source: Rummagene, which extracts columns of genes from supplementary tables. Genes are given as human symbols even where the study used another organism, and not in the table's order.

Column: gels-09-00817.nxml--Trial
Caption: [30]. In Table 1, several trials have been generated and described as coded levels. **Table 7**  Composition of trial formulationsF1F2F3F4F5F6F7F8F9F10
Genes (8): F9, F2, ATP5PF, F8, F7, F5, F3, F10
